Source: Rummagene, which extracts columns of genes from supplementary tables. Genes are given as human symbols even where the study used another organism, and not in the table's order.

Genes (8): CALB2, FOS, ARC, EPHA4, MT-CO2, RELN, SST, PVALB
Column: JAT-41-1021.nxml--PND_77

Paper: PMC8247304
